Source: Rummagene, which extracts columns of genes from supplementary tables. Genes are given as human symbols even where the study used another organism, and not in the table's order.

Genes (5): C2, C6, C4A, C3, C5
Column: materials-18-03140.nxml-Table_7-NO_1

Paper: PMC12250789
